Paper: PMC11322814
Source: Rummagene, which extracts columns of genes from supplementary tables. Genes are given as human symbols even where the study used another organism, and not in the table's order.

Column: Table_2.docx-0-GENE
Genes (34): CAV1, CTSC, CTSS, CYP1B1, DCN, EPB41L3, FHIT, GADD45A, HMOX1, ID3, IRS1, JAK1, JUP, LAMP3, LEPR, LMO7, MAP2K6, MKNK2, PLA2G12A, PSD3, SMAD2, THBS1, TPM3, UGT1A1, UGT1A10, UGT1A3, UGT1A4, UGT1A5, UGT1A6, UGT1A7, UGT1A8, UGT1A9, VAV3, VTN
